Paper: PMC11282037
Gene lists read by software from the paper's tables and supplementary files (Rummagene). Names were converted to human gene symbols, whatever the organism studied; row order is not kept.

Column: 12672_2024_1175_MOESM2_ESM.pdf-2-F3
Genes (41): ADAM8, CHRDL2, MFSD2A, DMRT3, ZNF365, PLAU, KCNH3, CLMP, BARX1, AURKB, TM4SF19, TIMP1, BRSK1, RTL1, CTHRC1, C11orf86, CRP, P4HA3, OR13A1, SLAMF9, WFDC5, GNB3, CPXM1, LRP8, TMPRSS6, SBSN, RSPO4, TICRR, LHX2, IGFL2, APBA2, HTR3A, JAK3, PTPRN, P3H3, MMP13, TLL2, COL5A1, SPEG, KREMEN2, ARTN

Column: 12672_2024_1175_MOESM2_ESM.pdf-3-INHBE
Genes (47): CFHR3, CDC20, SHOX2, KCND1, SAA2-SAA4, PLXNA4, TBX5, SPON2, FOXM1, TRIM46, PTTG1, ZNF114, SLC17A9, F2, CCL26, PYCR1, MMP19, IL6, IL20RB, OXTR, DERL3, ZBTB7C, TMC3, COLGALT2, TCN1, FAM20A, SLC18A3, C6orf141, KIF18B, WNT10B, PPP1R1A, TF, MZB1, EDNRB, KIRREL3, CRABP1, PDPN, GPR173, ACTN2, PLK1, PRSS3, HCAR2, SMCO3, RUNX1, CCNB2, HJURP, RAB40A

Column: 12672_2024_1175_MOESM2_ESM.pdf-5-IGKV1-17
Genes (36): RGS20, MFAP2, TREM1, C2CD4A, KRT20, PLA2G2A, IGFLR1, CCNA1, MUC12, COL6A3, ATP2B3, KIF20A, ABTB3, CDH17, CACNA1B, IL2RA, CD44, MXD3, MMP17, SAA4, EMILIN1, SPC24, CCNO, GTSE1, CORO6, KLK10, C10orf90, POPDC3, AQP6, SYN1, ECM1, MXRA8, PDGFD, GUCY2D, PKP3, GAD1

Column: 12672_2024_1175_MOESM2_ESM.pdf-6-FAM225B
Genes (42): ST8SIA2, PRRX1, FRMPD3, STRA6, SV2B, IGLL5, KCNS1, MAST1, CEMIP, CHI3L2, CERCAM, RIN1, EMCN, THBS2, CD177, SCGN, CD19, S100G, PIM2, GCK, ZIC5, DRP2, HTRA4, GPR15LG, BIRC5, PANX2, FAP, MEI1, ISL2, LYPD1, C1S, TENM3, B3GALT5, P2RX5, GPR84, PLA2G2D, MACROD2, TNNI3, SLN, WFDC13, EN2, COX6B2

Column: 12672_2024_1175_MOESM2_ESM.pdf-8-FSCN2
Genes (38): G0S2, KCNJ6, REEP2, IGSF5, CHST6, SLCO5A1, HSH2D, SULT2B1, ROBO3, CELSR3, RUFY4, BNC1, TRABD2A, WNT4, RHPN1, SLC12A3, AQP9, EDN3, MDK, PTX3, TIMP3, CD79A, ADAM33, BEND6, MPP4, ACHE, SLC12A5, CST2, IRX4, KRT78, B3GAT1, OBP2A, PLEKHG4B, CALY, IL11, TRIM54, CADM3, SLC12A8

Column: 12672_2024_1175_MOESM2_ESM.pdf-10-LMO1
Genes (41): CCSER1, ZBP1, PNOC, APOA4, ACTBL2, FOXE1, C2, PRG4, STEAP1B, HAMP, COMP, ROR2, CHST4, CDC25C, CCDC91, CAMK2N2, BMP7, PTGIS, SLC30A3, VIPR1, CYP26A1, GPC2, TPBGL, OTOF, SMPX, SIX2, PLEKHS1, GPR150, PPP1R27, ZFHX4, L1CAM, ERC2, BLACAT1, SMKR1, BEST4, SLC11A1, KRT79, MATN4, SCNN1G, NTNG2, CILP

Column: 12672_2024_1175_MOESM2_ESM.pdf-12-NPC1L1
Genes (34): STMN2, CCL21, DAB1, SNCB, OLFM2, WNT2, GBA3, PTK6, ANXA8, KRT25, WNT5B, VWA3B, CCL13, ANLN, SEMA3A, GDF5, STOML3, RGS11, FGF7, KRT39, DCST2, PLAC1, TPSG1, PKD2L1, NKX2-2, AMH, MSX2, FDCSP, SOWAHB, C20orf141, APOL1, KLF17, TNFRSF17, TRPM3

Column: 12672_2024_1175_MOESM2_ESM.pdf-14-SCRG1
Genes (40): RGS4, VTN, ERMN, SLC6A7, GABRG1, AGMAT, MAP7D2, NICOL1, IGL, HOXB13, LRRC15, REN, IFNE, FOXB1, UCHL1, MSC, DLL3, HPR, IGF2BP2, NKX2-5, FSD1, DCST1, SRPX, FAM90A1, HCAR3, CNFN, AK5, HAS2, SYCE1L, IL31RA, GOLGA8B, KRT34, EFNA5, FNDC4, TSKU, GSG1, GABRA3, TG, PRAC2, TAL2

Column: 12672_2024_1175_MOESM2_ESM.pdf-16-C5orf46
Genes (39): APOC2, C4BPA, MCF2, TMEM174, LUM, GJB4, TFAP2C, SOCS1, UGT1A8, HAO2, MT2A, TBX18, FOXH1, FGA, KRTAP2-3, TRIM72, DIO2, MTTP, DPYSL5, UNC13A, HTRA3, GNG8, ARHGEF4, LHB, MUC13, FGF5, CNPY1, PGF, ASIC3, MOXD1, LEP, WNT16, C1orf210, ACTG2, TAC3, KRT15, MRGPRF, GJB2, KIF1A

Column: 12672_2024_1175_MOESM2_ESM.pdf-21-CPA5
Genes (30): MYH16, PROX1, CCL11, RAB3B, EML6, KCNG1, TMEM59L, NRAP, LOC102723407, SLC5A1, MYBPC2, GRIN2A, LRFN2, PRELP, CTXN3, TGM4, SLC34A2, MARCO, CYP4A22, PLK5, CCL7, CALB2, MXRA5, MMP10, STAR, SLC7A4, GABRB3, RPTN, SOX1, AMPD1

Column: 12672_2024_1175_MOESM2_ESM.pdf-35-SLC15A5
Genes (21): PITX3, GOLGA8G, CHIT1, FOXG1, SPRR2A, PAX3, MRAP, NRSN1, VCX3B, KLRF2, KRT6B, MLN, CDH18, KRT4, MRGPRX3, AFM, CELF5, FOXA1, WFIKKN2, MS4A15, ANKRD60

Column: 12672_2024_1175_MOESM2_ESM.pdf-39-WFDC8
Genes (23): TECTB, NTNG1, KRT24, LBX1, OR2T10, KRTAP5-6, GUCA1A, IL20RA, KRT40, CALCA, ISM2, CYP24A1, FAXC, MYL7, PRSS22, LDLRAD1, ELMOD1, PTPRQ, SPACA3, LRRC74B, GOLGA8F, IRX6, CNGB1

Column: 12672_2024_1175_MOESM2_ESM.pdf-42-KCNU1
Genes (29): TMEFF1, GPR87, CEACAM7, PNLIPRP2, UGT2B4, CALHM3, KLK5, OR1Q1, LIX1, SCGB2A2, IRGC, KRT3, OTC, C14orf180, SPATA16, C1QTNF8, CRH, BPIFB4, IGFBPL1, KCNJ13, CIDEA, RLBP1, KRT35, APOC3, ISL1, AVP, PVALB, SP9, PRSS54
